Gene lists read by software from the paper's tables and supplementary files (Rummagene). Names were converted to human gene symbols, whatever the organism studied; row order is not kept.

Genes (39): OMP, OR10C1, OR10H1, OR10H2, OR10H3, OR10J1, OR11A1, OR12D2, OR12D3, OR1A1, OR1A2, OR1D2, OR1E1, OR1F1, OR1G1, OR2B2, OR2B6, OR2C1, OR2F1, OR2F2, OR2H1, OR2H2, OR2J2, OR2J3, OR2S2, OR2W1, OR3A1, OR3A2, OR3A3, OR51E2, OR52A1, OR5I1, OR6A2, OR7A10, OR7A17, OR7A5, OR7C1, OR7C2, OR7E24
Column: pnas.2403796121.sd02.xlsx-Sheet1-Unnamed_0; pnas.2403796121.sd02.xlsx-Sheet1-Unnamed_4; pnas.2403796121.sd02.xlsx-Sheet1-Unnamed_8; pnas.2403796121.sd02.xlsx-Sheet1-Unnamed_12; pnas.2403796121.sd02.xlsx-Sheet1-Unnamed_16; and 2 more

Genes (322): GFY, OLFM2, OLFML3, OR10A2, OR10A3, OR10A4, OR10A5, OR10A6, OR10A7, OR10AD1, OR10AG1, OR10G2, OR10G3, OR10G4, OR10G7, OR10G8, OR10G9, OR10H4, OR10H5, OR10J5, OR10K1, OR10K2, OR10P1, OR10Q1, OR10R2, OR10S1, OR10T2, OR10V1, OR10W1, OR10X1, OR10Z1, OR11G2, OR11H12, OR11H4, OR11H6, OR11L1, OR13A1, OR13C2, OR13C3, OR13C4, OR13C5, OR13C8, OR13C9, OR13D1, OR13F1, OR13G1, OR13H1, OR13J1, OR14A16, OR14C36, OR14I1, OR14J1, OR1B1, OR1C1, OR1D5, OR1E2, OR1I1, OR1J1, OR1J2, OR1J4, OR1K1, OR1L1, OR1L3, OR1L4, OR1L6, OR1L8, OR1M1, OR1N1, OR1N2, OR1Q1, OR1S1, OR1S2, OR2A12, OR2A14, OR2A2, OR2A25, OR2A5, OR2AE1, OR2AG1, OR2AG2, OR2AK2, OR2AT4, OR2B11, OR2B3, OR2C3, OR2D2, OR2D3, OR2G2, OR2G3, OR2G6, OR2K2, OR2L13, OR2L2, OR2L3, OR2M2, OR2M3, OR2M4, OR2M5, OR2M7, OR2T1, OR2T10, OR2T11, OR2T12, OR2T27, OR2T3, OR2T33, OR2T34, OR2T35, OR2T4, OR2T5, OR2T6, OR2T8, OR2V2, OR2W3, OR2Y1, OR2Z1, OR4A15, OR4A16, OR4A47, OR4A5, OR4B1, OR4C11, OR4C12, OR4C13, OR4C15, OR4C16, OR4C3, OR4C45, OR4C46, OR4C6, OR4D1, OR4D10, OR4D11, OR4D2, OR4D5, OR4D6, OR4D9, OR4E2, OR4F15, OR4F21, OR4F5, OR4F6, OR4K1, OR4K13, OR4K14, OR4K15, OR4K17, OR4K2, OR4K5, OR4L1, OR4M1, OR4M2, OR4N2, OR4N4, OR4N5, OR4P4, OR4Q3, OR4S1, OR4S2, OR4X1, OR4X2, OR51A2, OR51A4, OR51A7, OR51B2, OR51B4, OR51B5, OR51B6, OR51D1, OR51E1, OR51F1, OR51F2, OR51G1, OR51G2, OR51I1, OR51I2, OR51L1, OR51M1, OR51Q1, OR51S1, OR51T1, OR51V1, OR52A5, OR52B2, OR52B4, OR52B6, OR52D1, OR52E2, OR52E4, OR52E6, OR52E8, OR52H1, OR52I1, OR52I2, OR52J3, OR52K1, OR52K2, OR52L1, OR52M1, OR52N1, OR52N2, OR52N4, OR52N5, OR52R1, OR52W1, OR56A1, OR56A3, OR56A4, OR56A5, OR56B1, OR56B4, OR5A1, OR5A2, OR5AC2, OR5AK2, OR5AN1, OR5AP2, OR5AR1, OR5AS1, OR5AU1, OR5B12, OR5B17, OR5B2, OR5B21, OR5B3, OR5C1, OR5D13, OR5D14, OR5D16, OR5D18, OR5F1, OR5H1, OR5H14, OR5H15, OR5H2, OR5H6, OR5J2, OR5K1, OR5K2, OR5K3, OR5K4, OR5L1, OR5L2, OR5M1, OR5M10, OR5M11, OR5M3, OR5M8, OR5M9, OR5P2, OR5P3, OR5T1, OR5T2, OR5T3, OR5V1, OR5W2, OR6B1, OR6B2, OR6B3, OR6C1, OR6C2, OR6C3, OR6C4, OR6C6, OR6C65, OR6C68, OR6C70, OR6C74, OR6C75, OR6C76, OR6F1, OR6K2, OR6K3, OR6K6, OR6M1, OR6N1, OR6N2, OR6P1, OR6Q1, OR6S1, OR6T1, OR6V1, OR6X1, OR6Y1, OR7D2, OR7D4, OR7G1, OR7G2, OR7G3, OR8A1, OR8B12, OR8B2, OR8B3, OR8B4, OR8B8, OR8D1, OR8D2, OR8D4, OR8G1, OR8G5, OR8H1, OR8H2, OR8H3, OR8I2, OR8J1, OR8J3, OR8K1, OR8K3, OR8K5, OR8S1, OR8U3, OR8U8, OR8U9, OR9A2, OR9A4, OR9G1, OR9G4, OR9G9, OR9I1, OR9K2, OR9Q1, OR9Q2
Column: pnas.2403796121.sd03.xlsx-Sheet1-Unnamed_0

Genes (323): GFY, OLFM2, OLFML3, OR10A2, OR10A3, OR10A4, OR10A5, OR10A6, OR10A7, OR10AD1, OR10AG1, OR10G2, OR10G3, OR10G4, OR10G7, OR10G8, OR10G9, OR10H4, OR10H5, OR10J5, OR10K1, OR10K2, OR10P1, OR10Q1, OR10R2, OR10S1, OR10T2, OR10V1, OR10W1, OR10X1, OR10Z1, OR11G2, OR11H12, OR11H4, OR11H6, OR11L1, OR13A1, OR13C2, OR13C3, OR13C4, OR13C5, OR13C8, OR13C9, OR13D1, OR13F1, OR13G1, OR13H1, OR13J1, OR14A16, OR14C36, OR14I1, OR14J1, OR1B1, OR1C1, OR1D5, OR1E2, OR1I1, OR1J1, OR1J2, OR1J4, OR1K1, OR1L1, OR1L3, OR1L4, OR1L6, OR1L8, OR1M1, OR1N1, OR1N2, OR1Q1, OR1S1, OR1S2, OR2A12, OR2A14, OR2A2, OR2A25, OR2A4, OR2A5, OR2AE1, OR2AG1, OR2AG2, OR2AK2, OR2AT4, OR2B11, OR2B3, OR2C3, OR2D2, OR2D3, OR2G2, OR2G3, OR2G6, OR2K2, OR2L13, OR2L2, OR2L3, OR2M2, OR2M3, OR2M4, OR2M5, OR2M7, OR2T1, OR2T10, OR2T11, OR2T12, OR2T27, OR2T3, OR2T33, OR2T34, OR2T35, OR2T4, OR2T5, OR2T6, OR2T8, OR2V2, OR2W3, OR2Y1, OR2Z1, OR4A15, OR4A16, OR4A47, OR4A5, OR4B1, OR4C11, OR4C12, OR4C13, OR4C15, OR4C16, OR4C3, OR4C45, OR4C46, OR4C6, OR4D1, OR4D10, OR4D11, OR4D2, OR4D5, OR4D6, OR4D9, OR4E2, OR4F15, OR4F21, OR4F5, OR4F6, OR4K1, OR4K13, OR4K14, OR4K15, OR4K17, OR4K2, OR4K5, OR4L1, OR4M1, OR4M2, OR4N2, OR4N4, OR4N5, OR4P4, OR4Q3, OR4S1, OR4S2, OR4X1, OR4X2, OR51A2, OR51A4, OR51A7, OR51B2, OR51B4, OR51B5, OR51B6, OR51D1, OR51E1, OR51F1, OR51F2, OR51G1, OR51G2, OR51I1, OR51I2, OR51L1, OR51M1, OR51Q1, OR51S1, OR51T1, OR51V1, OR52A5, OR52B2, OR52B4, OR52B6, OR52D1, OR52E2, OR52E4, OR52E6, OR52E8, OR52H1, OR52I1, OR52I2, OR52J3, OR52K1, OR52K2, OR52L1, OR52M1, OR52N1, OR52N2, OR52N4, OR52N5, OR52R1, OR52W1, OR56A1, OR56A3, OR56A4, OR56A5, OR56B1, OR56B4, OR5A1, OR5A2, OR5AC2, OR5AK2, OR5AN1, OR5AP2, OR5AR1, OR5AS1, OR5AU1, OR5B12, OR5B17, OR5B2, OR5B21, OR5B3, OR5C1, OR5D13, OR5D14, OR5D16, OR5D18, OR5F1, OR5H1, OR5H14, OR5H15, OR5H2, OR5H6, OR5J2, OR5K1, OR5K2, OR5K3, OR5K4, OR5L1, OR5L2, OR5M1, OR5M10, OR5M11, OR5M3, OR5M8, OR5M9, OR5P2, OR5P3, OR5T1, OR5T2, OR5T3, OR5V1, OR5W2, OR6B1, OR6B2, OR6B3, OR6C1, OR6C2, OR6C3, OR6C4, OR6C6, OR6C65, OR6C68, OR6C70, OR6C74, OR6C75, OR6C76, OR6F1, OR6K2, OR6K3, OR6K6, OR6M1, OR6N1, OR6N2, OR6P1, OR6Q1, OR6S1, OR6T1, OR6V1, OR6X1, OR6Y1, OR7D2, OR7D4, OR7G1, OR7G2, OR7G3, OR8A1, OR8B12, OR8B2, OR8B3, OR8B4, OR8B8, OR8D1, OR8D2, OR8D4, OR8G1, OR8G5, OR8H1, OR8H2, OR8H3, OR8I2, OR8J1, OR8J3, OR8K1, OR8K3, OR8K5, OR8S1, OR8U3, OR8U8, OR8U9, OR9A2, OR9A4, OR9G1, OR9G4, OR9G9, OR9I1, OR9K2, OR9Q1, OR9Q2
Column: pnas.2403796121.sd03.xlsx-Sheet1-Unnamed_4

Genes (322): OLFM2, OLFML3, OR10A2, OR10A3, OR10A4, OR10A5, OR10A6, OR10A7, OR10AD1, OR10AG1, OR10G2, OR10G3, OR10G4, OR10G7, OR10G8, OR10G9, OR10H4, OR10H5, OR10J5, OR10K1, OR10K2, OR10P1, OR10Q1, OR10R2, OR10S1, OR10T2, OR10V1, OR10W1, OR10X1, OR10Z1, OR11G2, OR11H12, OR11H4, OR11H6, OR11L1, OR13A1, OR13C2, OR13C3, OR13C4, OR13C5, OR13C8, OR13C9, OR13D1, OR13F1, OR13G1, OR13H1, OR13J1, OR14A16, OR14C36, OR14I1, OR14J1, OR1B1, OR1C1, OR1D5, OR1E2, OR1I1, OR1J1, OR1J2, OR1J4, OR1K1, OR1L1, OR1L3, OR1L4, OR1L6, OR1L8, OR1M1, OR1N1, OR1N2, OR1Q1, OR1S1, OR1S2, OR2A12, OR2A14, OR2A2, OR2A25, OR2A4, OR2A5, OR2AE1, OR2AG1, OR2AG2, OR2AK2, OR2AT4, OR2B11, OR2B3, OR2C3, OR2D2, OR2D3, OR2G2, OR2G3, OR2G6, OR2K2, OR2L13, OR2L2, OR2L3, OR2M2, OR2M3, OR2M4, OR2M5, OR2M7, OR2T1, OR2T10, OR2T11, OR2T12, OR2T27, OR2T3, OR2T33, OR2T34, OR2T35, OR2T4, OR2T5, OR2T6, OR2T8, OR2V2, OR2W3, OR2Y1, OR2Z1, OR4A15, OR4A16, OR4A47, OR4A5, OR4B1, OR4C11, OR4C12, OR4C13, OR4C15, OR4C16, OR4C3, OR4C45, OR4C46, OR4C6, OR4D1, OR4D10, OR4D11, OR4D2, OR4D5, OR4D6, OR4D9, OR4E2, OR4F15, OR4F21, OR4F5, OR4F6, OR4K1, OR4K13, OR4K14, OR4K15, OR4K17, OR4K2, OR4K5, OR4L1, OR4M1, OR4M2, OR4N2, OR4N4, OR4N5, OR4P4, OR4Q3, OR4S1, OR4S2, OR4X1, OR4X2, OR51A2, OR51A4, OR51A7, OR51B2, OR51B4, OR51B5, OR51B6, OR51D1, OR51E1, OR51F1, OR51F2, OR51G1, OR51G2, OR51I1, OR51I2, OR51L1, OR51M1, OR51Q1, OR51S1, OR51T1, OR51V1, OR52A5, OR52B2, OR52B4, OR52B6, OR52D1, OR52E2, OR52E4, OR52E6, OR52E8, OR52H1, OR52I1, OR52I2, OR52J3, OR52K1, OR52K2, OR52L1, OR52M1, OR52N1, OR52N2, OR52N4, OR52N5, OR52R1, OR52W1, OR56A1, OR56A3, OR56A4, OR56A5, OR56B1, OR56B4, OR5A1, OR5A2, OR5AC2, OR5AK2, OR5AN1, OR5AP2, OR5AR1, OR5AS1, OR5AU1, OR5B12, OR5B17, OR5B2, OR5B21, OR5B3, OR5C1, OR5D13, OR5D14, OR5D16, OR5D18, OR5F1, OR5H1, OR5H14, OR5H15, OR5H2, OR5H6, OR5J2, OR5K1, OR5K2, OR5K3, OR5K4, OR5L1, OR5L2, OR5M1, OR5M10, OR5M11, OR5M3, OR5M8, OR5M9, OR5P2, OR5P3, OR5T1, OR5T2, OR5T3, OR5V1, OR5W2, OR6B1, OR6B2, OR6B3, OR6C1, OR6C2, OR6C3, OR6C4, OR6C6, OR6C65, OR6C68, OR6C70, OR6C74, OR6C75, OR6C76, OR6F1, OR6K2, OR6K3, OR6K6, OR6M1, OR6N1, OR6N2, OR6P1, OR6Q1, OR6S1, OR6T1, OR6V1, OR6X1, OR6Y1, OR7D2, OR7D4, OR7G1, OR7G2, OR7G3, OR8A1, OR8B12, OR8B2, OR8B3, OR8B4, OR8B8, OR8D1, OR8D2, OR8D4, OR8G1, OR8G5, OR8H1, OR8H2, OR8H3, OR8I2, OR8J1, OR8J3, OR8K1, OR8K3, OR8K5, OR8S1, OR8U3, OR8U8, OR8U9, OR9A2, OR9A4, OR9G1, OR9G4, OR9G9, OR9I1, OR9K2, OR9Q1, OR9Q2
Column: pnas.2403796121.sd03.xlsx-Sheet1-Unnamed_8

Paper: PMC11161801
